Paper: PMC3315415
Source: Rummagene, which extracts columns of genes from supplementary tables. Genes are given as human symbols even where the study used another organism, and not in the table's order.

Column: 1471-2202-13-18.nxml--GENE
Caption: correlations with the demographic variables and the genes of interest are detailed in Table **2**  Pearsons product moment correlations for demographic variables and genes of interestDRD1DRD2SDRD2LDRD4DRD5THMAOAMAOBCOMT
Genes (7): MAOA, DRD5, MAOB, COMT, DRD4, TH, DRD1
